Source: Rummagene, which extracts columns of genes from supplementary tables. Genes are given as human symbols even where the study used another organism, and not in the table's order.

Genes (1123): ISX, THPO, IGHMBP2, ITGA9, CDC14A, NSD3, ZDHHC7, GATA4, GATA3, STK11, MSGN1, LEP, DGCR8, TCL1A, GBX2, SLCO1C1, DPH2, FOS, TFAP4, DTX1, HOXA9, SRPK1, CXCR4, CTDSPL2, AFF4, SOX1, KDM4C, GSC, PIK3C2A, PGK1, DAPK3, NEK6, MIGA2, RPS15, TSC22D3, ARHGDIG, GJB6, HDAC3, ITGA5, GMNN, TPM2, HTR2B, SART1, IQGAP1, RHPN2, ZG16B, LMNA, HIPK2, RND3, TGFB1, HBP1, MUC1, DECR1, CBFA2T3, MGAT3, PSMB10, COCH, ZEB1, TGFBR1, PLCD1, ACE, RNF31, UBE2L3, EIF4E, MLXIPL, AGO1, ACTG1, VENTX, CYP1A1, HOXB3, KLF4, LY6D, ZAP70, AHR, NOP58, NOG, NR2F1, ACOX1, GNA13, ROR1, ID1, XIAP, RARB, LHCGR, S100A9, SLC16A3, PHF19, HIF1A, ELP1, FADS2, ABL1, ZBED6, TGFB1I1, TNFSF8, DNAJC24, RPRD1B, DACH1, GH1, KDM1A, CTSD, CCND3, SOX9, DMRT1, HNF1B, KDM4B, IKBKB, MST1R, FOXA1, LEPR, PPIF, ATN1, CCDC80, ERBB2, KDM8, DYSF, A2M, PKIA, ARHGEF2, PTHLH, NEUROG2, ITGB4, PAX1, ANKRD12, CEACAM1, WNT7A, NLRP12, IFNAR1, ELF1, DICER1, PDGFD, DKK3, ACAT2, MAP3K1, RPS12, PAX5, KLF8, IL6R, DDX5, CALCOCO1, C1QBP, ADAM17, ANGPT1, IL1A, POFUT1, HNF4A, MAPK1, MB, SYK, TGFB3, CDKN2A, FAS, MLX, PLAG1, MAPK8, RUNX1, ZMYND10, SPDEF, HES5, PBX1, WNT4, TNF, ILK, NFYA, PSEN1, APOE, RAB7A, ESRRG, TSPYL5, PRKCSH, ARID5B, SGMS2, FANCC, LEF1, STK16, CDK8, PPP3CA, IARS1, MGP, CDKN1B, ADCY2, CREB1, EZH2, PLN, MSI1, NOTCH3, CAV1, PTGES, NR1H3, MYBL2, SLC27A4, HOXB8, KLF5, CD28, CYP11B2, LGALS3, H2AX, EPAS1, TDG, FOXA2, TGIF1, AHNAK, ID2, CAST, MAP3K3, TIA1, LCK, DAXX, GATA6, SERTAD1, IL15, SIN3B, HMGA1, NOX4, NEU3, ACTN4, RFX4, MTF2, RBL1, HTR6, GALNT3, CCN6, RAMP1, BAG1, LRP6, TEAD2, GALNT6, RPS18, FBXO31, TCF12, EDN3, NET1, PAEP, TFAP2C, KCNJ12, NRG2, CBX4, CYP1A2, ACSL1, SLC12A6, SPRED2, RLIM, MAFB, FGF2, ACKR1, PHF8, RASSF1, TFPI2, PLEC, CCN1, RPL35A, MATK, ERBB3, SIM1, NFKBIA, PRKCD, BNIP3L, HCAR2, ALDH1A3, RAX, COL3A1, CXCL12, C1QL4, HES6, S100A8, ATAD2, RPS11, TBX2, ACLY, CD38, ASF1A, GAST, RPL12, CYCS, RDH11, SLC25A13, ETV1, EP400, SIPA1L1, MAFK, FGFR1, INSR, NR1H2, GSK3B, SP2, STAMBP, ATF3, ARF1, HEXIM1, S100A1, FRS2, VAMP7, BRD4, ALOX15B, BMP15, SIX5, DCLK1, PDX1, EGR1, PTP4A3, RARA, AGAP2, MITF, KAT5, EFNA3, IL3, APBB1, PRKAA1, TXN, TCF4, BCR, SRSF5, CBL, OLIG2, RPS5, SOX11, MKNK1, GRB2, IFNG, HRAS, STAT3, KLF6, SLC32A1, PSG1, NR3C1, GRP, SMAD4, MAPT, CYP2J2, PRKCI, DCAF1, IRS1, PPARGC1A, FOXC2, FOXM1, NFYB, BCL6B, SREBF1, IDH2, LAMA4, FGFR3, FGFR4, MPZ, ADRA1D, EDN1, MTPN, PPARG, POR, EFNA4, MAGI2, PTPRF, DOT1L, MAPKAPK2, FBLN2, YAP1, EGF, POU2F1, FBXO4, KMT5B, TCF7L2, LIPC, LTBP4, GLI3, SENP7, KRAS, SATB1, STAT5A, FDFT1, OGA, VHL, NR2E1, SRSF1, CDCA4, ALOX12, OSR2, SFRP4, BRD2, CHUK, PRDM5, TMSB4X, USP6, HES1, NAP1L1, PTTG1IP, E2F2, ATP7A, VEGFA, SRFBP1, PPP1R14B, ATM, CXCL16, JAG1, PFN1, PTK2, TMPO, LIMA1, AIRE, CSRP3, MFGE8, CDH1, EFNA1, SPRY4, WNT5A, EIF2AK3, SP3, TRIM29, NDUFAF3, GRIP1, SYNJ2BP, ACO1, B4GALNT1, TSC22D1, PTAFR, THRAP3, NLN, ST6GALNAC1, NRAS, CDK2AP1, TERT, KLF2, TCF7L1, FZD5, F7, PIK3R1, SMURF2, PTGES3, ADORA3, REEP5, DYRK1A, RORC, MAD2L2, SRC, EIF2B1, SOX21, WNT3A, ZC3H8, FAM3B, HTATIP2, DLL1, ANXA1, WWTR1, SCUBE3, CYBA, TOB2, CARD8, GDNF, RBBP8, RABL6, STX2, EMD, U2AF2, GRN, NUPR1, LEO1, SYVN1, PLTP, SMAD1, PPP1R1B, EFNA5, LSS, AKT1, HGF, ARID2, MAPK12, CREM, FOXO1, ATP9A, CLCA2, MAX, PML, MTA3, RPLP2, E2F3, CDKN1A, TRPM2, ESRP2, TNFAIP2, OGT, MED13, PLAC1, CCN2, SALL1, TRIM33, ADGRG1, SEL1L, SOX2, EPO, IL13, MMP14, IGF2, AREG, TGFB2, TP53, TPM1, GPR37L1, NASP, IRS2, BMP6, EGFR, ITGB1, SH3KBP1, SNAI2, G6PD, NR2F2, PES1, PAGR1, PSAP, ABLIM1, STAT4, HSPA9, SMARCA2, EGLN1, MAPK13, PMS2, PLA2G5, CUX1, PCDH11Y, KRT15, FGF7, PIK3CA, NDST2, CSHL1, CCND2, MLXIP, NR4A1, ELF3, FOXD3, HLX, ASCL1, FGFR2, TIMP2, MYOCD, LHX1, ELF5, SMAD3, POU5F1, SEC63, FERMT2, IDH1, DPY30, PLA2G10, MTX2, ARNT2, LPAR2, BAP1, TXNIP, GPD1, COL18A1, ACVRL1, EGR2, MTOR, IHH, FECH, SYF2, SLC2A1, DDX54, OPN4, NUP153, F2R, RRP1B, CALR, SS18, SIRT1, SMARCC1, ADAMTS9, NCK1, GPI, CRABP1, BRAF, KDM6B, CEBPA, RUNX2, PINK1, TCHP, LIPG, TLX1, HIF3A, MAP3K12, GNG13, NPC1L1, CTNNB1, RHEB, WNT1, HOXB2, IRF3, GRHL2, NRG1, PRKAA2, HES3, MUC4, BLTP3A, JUN, VCAN, HAS3, CSF1, FGF8, PGR, MAPK14, WNT7B, BMP4, GLIS2, PCYT2, NID1, PPP1R15A, THRB, MAPK7, RELA, ESR2, MYB, STUB1, ARHGAP21, CCL2, HS6ST1, TLR3, WSB1, MMP3, PTOV1, NPAS4, MET, ARNT, RYK, SUPT5H, MXD3, FGF10, BACH1, KRT5, BTG1, POU4F2, APOA2, HIPK1, LRP5, MIB1, JARID2, JUNB, EDNRB, FZR1, WT1, COPS4, LRIG3, KLF17, COMMD1, KLF9, ADRA1A, RBM5, HNF4G, FOXP3, SFRP1, EIF2S1, RAC3, HOXA10, KLHL2, ERCC4, CUX2, ALB, EP300, GLI2, GDF2, ZC3H14, BCLAF1, ESRP1, SRSF2, TP63, GSTT1, PDGFB, CD44, PLPP3, NREP, HESX1, TCF3, PDGFA, RXRA, SBDS, KDM2B, AKT3, PLCD4, MAT2B, PHC1, IL1B, SMARCA4, THOC5, IGFBP5, DAG1, ATP5F1A, PRKAR1A, MAP3K9, TBX6, MMP1, FERMT3, E2F4, NTRK2, PDGFC, KITLG, BACH2, FKRP, HOXB1, EFNA2, EIF2A, MYH9, HDAC10, ZNF652, SOX7, RETNLB, PLXND1, EWSR1, MAP3K8, CD24, HSPA2, URGCP, PAX7, EFEMP1, MIA, GPS2, CCNA1, EMX2, WDR5, ZNF217, NAA10, SQSTM1, ABRA, FASN, SENP5, MAP2K1, SSRP1, MED1, FGF21, PTPN23, LBX1, MPG, ESRRA, MSX2, PLK2, RXFP2, LPXN, P2RY1, CD36, HDAC1, MCAM, MED26, DKK1, NFE2L2, TRRAP, PROK2, MAT1A, USF1, ESR1, ZKSCAN3, AXIN2, PRKAG3, LIPE, CBX5, HOXB7, PRKG1, L3MBTL2, CDK9, RRAD, CA1, MSTN, NELFB, RET, TOR1A, BMP2, SLC27A1, CDK6, ILKAP, SEMA4A, GJA1, SRPK2, MED28, CYP4F2, FOXO4, TNFRSF11A, ACP3, LAMB2, PPID, PAF1, TOX4, PAPOLB, CTBP2, H2AZ1, CD164, RICTOR, AGTR1, TIAM2, NFKB1, YBX3, NANOG, GPC3, ETV6, POLG, RGS1, IRF4, TNFSF10, MCF2L, USP37, NME1, GJB1, LMO1, S1PR1, CSNK2A1, FGF1, MYC, CST5, TBP, NKX2-3, FZD8, SOX15, SALL4, CDC73, CDKN1C, NEUROG3, RBPJ, LNX2, TGFA, CRYAB, PREB, SOX3, PTEN, RAP1B, PAX6, ZEB2, F2RL1, CTNND1, HSP90AA1, EBF1, ABLIM3, SMAD5, SASH1, ATF4, FOLR1, GFI1, CNBP, GAPDH, AZGP1, TGFBR2, LIPA, BCAN, ITGA3, SF1, FOXC1, VSX2, CNR1, EPCAM, HDAC2, INS, COL4A3, DPH1, HDAC4, GABBR1, SIAH1, LGALS3BP, RAF1, ALOX5, GNA12, NPC1, TMEM8B, CTNNAL1, MEF2D, HSPBP1, E2F1, OSM, LRRN1, CCM2, BSCL2, PARM1, PLK4, GFAP, NEU1, OLFM2, SYNCRIP, ANXA7, PLAGL2, HIF1AN, ITGB3, PBRM1, PPBP, CDK11B, CREBBP, PRMT5, ATG7, LPL, VIM, FGF9, DLX4, ETV5, PTCH1, CYP7A1, USP21, AGO4, CYP2C9, SNAI1, IFRD1, SRSF9, PTPRU, RUVBL2, ETS2, IKBKG, ARHGEF12, SIN3A, NBR1, SAMSN1, THAP11, ISL2, PPARD, NEUROG1, FGF20, LDLR, RPLP0, SPIB, GNL3, CLOCK, MPRIP, ETS1, STX12, S100P, MMP12, ASF1B, BDNF, CANX, CCHCR1, NKX2-1, CHD5, SAP18, BRD7, DUSP1, WWC1, CDK20, DMBT1, PSMD14, PRMT7, DDX17, EOMES, RAC2, DNAJC3, CCL5, FAAH, SMAD7, FUT8, KIF3A, RB1CC1, HBEGF, BMP7, SPP1, ACAT1, TCF7, STAT5B, CEBPB, ATF5, SEMA3F, CCNDBP1, SMO, FREM2, RBL2, TP73, GFI1B, MYOC, LIN28B, TSC2, NCSTN, TAS1R3, VAX2, SIX1, APOC3, KRT14, STK25, MLIP, AGO3, ABLIM2, TRIB3, SMAD2, FOXO3, NR1I2, MNT, MYCBP, PPP1CA, XDH, CCL17, LCAT, THY1, RB1, PPARGC1B, INHBA, GTPBP4, KCNE3, SP4, CD247, NEDD9, IL2, NCOR1, RAB14, EHF, HDAC5, FLI1, CCN5, ANGPTL3, IGF1, IL5, HMGA2, BCL3, STARD3, MAP2K7, CBX7, NQO1, CCND1, PDLIM2, NR5A2, EIF4EBP1, SNTB1, ELAVL1, KDM5B, BMPR2, BSG, SNED1, CYP1B1, RASSF5, GLI1, E2F8, GPC1, GATA1, CLDN1, LAMTOR3, AR, SRSF3, ITGB2, THBS1, RARG, PRKCZ, DOCK8, SRSF6, UBA1, BRCA1, RFX1, UBE2D3, IGFBP2, PARP1, TFDP1, POLR2A, ZNF202, EIF4H, TBX3, PTPRJ, CNMD, FREM1, RAC1, MACROH2A1, COL5A1, NEUROD2, CLDN6, NGF, DEF6, NQO2, MMP9, SOX4, AURKB, TWIST2, SAMM50, PKD1, YY1, FGF13, VWA8, NDRG1, SMARCB1, EED, MYCN, BGN, AGT, S100A7, POSTN, OTX2, NEDD4, MSX1, H1-6, HTT, SERPINF1, HSD17B4, EPHB4, NOS2, DAND5, TEAD4, BMPER, TWIST1, CD40LG, MBD3, AKT2, GCG, LIF, F2, DNAJA3, DNAJB6, RALGDS, ARHGAP26, RPL11, MAP4K4, IMPACT, PTTG1, SP1, SERPINB5, SHH, OSTM1, APP, PPARA, ALDH2, CDCA7L, ZNF687, TFAP2A, TPM3, AGER, FZD9, MED15, NR0B2, BCL6, NCOA3, UPF1, IL18BP, ADRA1B, F3, SLC13A1, ETV4, RBM17, NOTCH1, RAMP3, PITX2, IL6, PTGS2, PKN1
Column: pone.0179259.s005.xlsx-Sheet0-Upstream_Regulator
Caption: 939 transcription regulators in the 0.54, 5.4 and 10.9 mGy/h exposures were identified, respectively (**S5 Table**)  IPA upstream regulators.(XLSX)  Click here for additional data file

Paper: PMC5476279
